Paper: PMC10352575
Source: Rummagene, which extracts columns of genes from supplementary tables. Genes are given as human symbols even where the study used another organism, and not in the table's order.

Column: ACEL-22-e13853-s004.pdf-0-H19
Caption: data of eSMCCs versus mSMCCs identified 349 differentially upregulated genes (Figure 2a and Table **S3**)  Table S3  Click here for additional data file
Genes (42): ATP5PF RPS27A RPS4X MT1G RPL35A TOMM6 RPS12 PRAC1 UQCRB TOMM7 SNRPD1 SNRPE GDF15 CHCHD2 UQCRH STMN1 RPS3A RPL23A RPL19 SLC25A6 RPL22 RPS13 ATP5IF1 ATP5MJ NUPR1 MT3 H2AZ1 NDUFAF8 RPL34 RPS24 AREG RPS10 RPS15A NSMF RPL26 RPL11 RPL10A MICOS10 RPS8 RPS23 HMGN2 NME2

Column: ACEL-22-e13853-s004.pdf-1-NACA
Caption: data of eSMCCs versus mSMCCs identified 349 differentially upregulated genes (Figure 2a and Table **S3**)  Table S3  Click here for additional data file
Genes (51): RPL12 COA3 WFDC2 IFITM3 LGR5 TIMM13 SNRPD2 FAM3B TSTD1 RPS28 NDUFAB1 NDUFB3 TMA7 EPHB3 MME ELOC CCND2 BTF3 PTP4A3 RPS5 DUSP2 RPS25 VAV3 COXFA4 TMEM258 LSM5 RBIS SELENBP1 NR4A1 SELENOH RPL27 EIF3H RPS21 HSBP1 ATP5MC2 RPL41 ATP5MC1 MRPL13 TBCA PTPRO IFITM1 LAMTOR5 BTG2 ATP5PO DNAJB1 AGR2 HINT1 RPS16 RPS26 MRPL20 FABP5

Column: ACEL-22-e13853-s004.pdf-2-RPL6
Caption: data of eSMCCs versus mSMCCs identified 349 differentially upregulated genes (Figure 2a and Table **S3**)  Table S3  Click here for additional data file
Genes (50): HMGN1 ANAPC11 MAOA JUN HNRNPM EGR1 LSM7 MT1A RPS7 NME1 SNRPG MT1E PAM16 LSM3 COMMD6 RPL36AL RPL37A ODC1 COX7A2 MRPL51 GZMB RPL36A COX7C SMOC2 MRPS23 NDUFB10 TRMT112 COX20 RPS14 MGST1 MRPL15 ID3 NCOA7 CKS2 HMGB2 UQCR11 HSPE1 MYC ATP5ME ILF2 RPL14 POMP LRRC75A COX4I1 CYB5B TRIL PDCD5 COX5A RPS29 TATDN1

Column: ACEL-22-e13853-s004.pdf-3-HNRNPA2B1
Caption: data of eSMCCs versus mSMCCs identified 349 differentially upregulated genes (Figure 2a and Table **S3**)  Table S3  Click here for additional data file
Genes (50): RPL30 ATP5MG TSLIG1 APRT UQCC2 PTRH2 UXT TMEM14B GABARAPL2 SELENOW PRDX3 SNRPF CSKMT CPSF6 NDUFB11 ENY2 DMAC1 EXOSC7 CIAO2B FCGRT PIN4 ATP5PD DNPH1 PPIH RPS27 YBX1 COQ8A DDT DNAJC19 CLNS1A MRPS33 HNRNPA1 LSM2 HMGN3 MUC1 LDHB SLC12A2 MAGOH POLR2K NDUFB2 AP2S1 HSPA1B PPIA UQCRQ BANF1 RPS6 SLIRP PSMA2 COX6C RPS2

Column: ACEL-22-e13853-s004.pdf-4-MRPL37
Caption: data of eSMCCs versus mSMCCs identified 349 differentially upregulated genes (Figure 2a and Table **S3**)  Table S3  Click here for additional data file
Genes (45): RPL36 FOS FABP6 UQCR10 HOXB8 PFDN5 PCBD1 NDUFA12 NDUFB9 CDKN1B RPL17 SEPHS2 PSME2 RPA3 COA4 PARK7 SSBP1 RGL2 MCM3 MRPL18 METTL5 NTHL1 HSPA8 NOP10 POLR2I ZNF593 PSMG4 METTL26 EIF3K RBM8A DDX5 PSMD3 HNMT SNRPC SLPI RBBP4 LYRM1 TOP2A CENPX CFTR RPL32 GINS2 TRABD2A KIF12 RPS18

Column: ACEL-22-e13853-s004.pdf-5-SRSF2
Caption: data of eSMCCs versus mSMCCs identified 349 differentially upregulated genes (Figure 2a and Table **S3**)  Table S3  Click here for additional data file
Genes (46): SRPK1 ARL16 SMIM26 SRSF10 SPAG1 ATP5MF CNOT1 ENTPD8 CNPY2 SLC39A11 MPC2 RSRP1 UFC1 CEP20 DCTPP1 PDCD6 NSA2 COX7B PCNA HDDC2 GFUS SUB1 PHB1 CKS1B MRPL27 NEDD8 PRKDC NOB1 PRMT7 NDUFB6 NDUFC1 CPNE7 POLD2 MT1X POLR2G MUC5B ELAPOR1 NAA38 AIG1 CKLF NPM1 HOXB6 REX1BD MZT2A RPL5 RPL24

Column: ACEL-22-e13853-s004.pdf-6-AC010642_2
Caption: data of eSMCCs versus mSMCCs identified 349 differentially upregulated genes (Figure 2a and Table **S3**)  Table S3  Click here for additional data file
Genes (46): NASP CAMTA1 RBBP6 NUDT21 LSM6 NDUFV3 EREG PAQR8 TRAF5 NDUFS6 RPS3 RPS15 UBE2C NOP56 WNK2 SPCS1 RIDA DAD1 CYB5A SNU13 PRPS2 PTPMT1 SERBP1 XBP1 IFT43 NDUFB4 PCP4 MLXIPL TCEA3 CUTA DNAJA3 RPL7A LRP4 TMEM70 TRAP1 RAB40B MIEN1 CDCA7 NDUFC2 SFPQ MRPS18C EIF3M PSMG1 MYL6B COX14 GGCT

Column: ACEL-22-e13853-s004.pdf-7-UBA52
Caption: data of eSMCCs versus mSMCCs identified 349 differentially upregulated genes (Figure 2a and Table **S3**)  Table S3  Click here for additional data file
Genes (51): PRR15L LAGE3 NDUFA13 RBMX GTF2H5 MRPS34 LAMTOR4 MRPS24 RANBP1 CANT1 SEC61G ECT2 TMEM256 EIF1AX YRDC MRPL58 ZFAND1 TUBA1B MCM6 MBTPS1 MRPL36 DTYMK EEF1B2 MDH2 WDR77 RAN MRPL16 ENSA RPL26L1 COTL1 EIF4EBP3 DHX9 IARS2 NDUFAF4 NRARP TP53RK WDR90 RAB6A SNRPD3 RPL13A CD47 PRMT5 TMEM141 HMGCS2 RPS19 RNF7 RNF43 RSL1D1 MRPS17 ALG13 UBE2V2

Column: ACEL-22-e13853-s004.pdf-8-HNRNPDL
Caption: data of eSMCCs versus mSMCCs identified 349 differentially upregulated genes (Figure 2a and Table **S3**)  Table S3  Click here for additional data file
Genes (48): FAM50A CSE1L CNBP RAC1 MT-CO2 SRSF1 RAB1B TSPAN8 PRDX2 EMP2 IARS1 CENPW ACP1 RBX1 TOMM20 CCHCR1 BOLA3 MT1H DNMT1 FUBP1 TOMM5 WDR83OS PTCH1 BROX ETFB H3-3A USP25 LUC7L3 OCIAD1 DGUOK RPF1 PYGB TRIR HLA-C ASCL2 HLA-E HPGD ARHGDIA JAG1 NDUFA1 ERI3 EEF1E1 PSMB2 INTS1 APMAP HOXB9 PRSS8 TSPAN12

Column: ACEL-22-e13853-s004.pdf-9-CD164
Caption: data of eSMCCs versus mSMCCs identified 349 differentially upregulated genes (Figure 2a and Table **S3**)  Table S3  Click here for additional data file
Genes (51): CXCL16 DHRS3 YWHAZ CD59 LAMC2 SPTBN1 SQSTM1 CTNNB1 PRELP VCAN GPR35 APP CDC34 ARFGAP1 MT-ND2 NAPRT SERPINH1 TIMP2 INF2 DAPK3 MT-CO3 TPT1 GRN TLE5 SSR4 DCN QSOX1 RPS9 ARPC4 RABAC1 GNAI2 CDX2 ANKRD37 AQP8 COL6A2 B4GALT1 SPINT2 ABHD2 RHOA SERINC3 TMPRSS4 FBLN2 RNPEPL1 FGB CAVIN1 RHOC MVP YWHAE COLGALT1 IFNGR2 CYBA

Column: ACEL-22-e13853-s004.pdf-10-IGFBP5
Caption: data of eSMCCs versus mSMCCs identified 349 differentially upregulated genes (Figure 2a and Table **S3**)  Table S3  Click here for additional data file
Genes (51): MUC13 ZNF703 ANO9 MMP11 ITGB1 CDH17 PRR15 PIM1 PLAUR EZR ACADVL DDR1 CYP2S1 RTN4 C1S A2M REN DNM2 C1R TPI1 AMIGO2 ECE1 HLA-DRA TDP2 FSTL1 SPINK1 ORM1 SERPING1 SOX4 TIMP3 CFL1 MAP2K2 MICAL1 LRP10 HLA-DRB1 AHNAK AUP1 ENTPD2 EMP1 TRIM31 HDLBP WDR1 ZYX EEF2 COL6A3 LAMA3 LUM MT2A GGH ADM IGFBP3

Column: ACEL-22-e13853-s004.pdf-11-PKM
Caption: data of eSMCCs versus mSMCCs identified 349 differentially upregulated genes (Figure 2a and Table **S3**)  Table S3  Click here for additional data file
Genes (48): MYO1C HSP90B1 PPP1CB GPX2 NBL1 HEBP2 CTSA THY1 TPM1 TNNC2 LGALS3BP COMP FNDC1 LMNA CDHR5 SULF1 ENG COL5A1 PPDPF MYH14 DSTN ST14 HEPH MFGE8 H1-10 HSPG2 ITGB4 BLCAP SEC61A1 PHGR1 NICOL1 RABL6 JUP APOC3 LSR TNIP1 BSG ABHD12 TINAGL1 LBH LRRC32 SPP1 SAA1 PABPC1 BCAP31 TAX1BP3 UBC NNMT

Column: ACEL-22-e13853-s004.pdf-12-HP
Caption: data of eSMCCs versus mSMCCs identified 349 differentially upregulated genes (Figure 2a and Table **S3**)  Table S3  Click here for additional data file
Genes (51): RRBP1 ATP9A APOE CNN2 FLNB TAGLN2 DEPP1 PFN1 MT-CYB ELF3 CSTB IGFBP4 H1-0 SERPINA1 THBS2 TPM4 CAPG CALD1 P4HB GAPDH PDXK DGAT1 MSLN SERINC2 MT-ND3 CD74 TPM2 DDIT4 FSTL3 KRT20 PIGZ ANXA2 CD151 WNT11 CTSB SDCBP2 MYL6 CST3 B2M SLC6A8 MISP PTTG1IP MUC20 C19orf33 CLDN3 HLA-B HLA-A APOA1 GPX4 GPCPD1 CD63

Column: ACEL-22-e13853-s004.pdf-13-SORL1
Caption: data of eSMCCs versus mSMCCs identified 349 differentially upregulated genes (Figure 2a and Table **S3**)  Table S3  Click here for additional data file
Genes (50): ACTA2 MTMR11 PSAP COL3A1 LDHA HSPB1 ALB CTSD MT-ND1 S100A11 MYH9 LRP1 ACTN4 MT-CO1 MT-ND4 AGPAT2 TGFBI GSN PLEC TMSB4X BHLHE40 CHPF CALR ATP1B1 S100A6 IL32 APOC1 TMBIM1 VEGFA FLNA PLXNB2 NDRG1 MGP COL4A2 CCND1 EPCAM COL4A1 KRT18 MYL9 GNAS AEBP1 COL18A1 MT-ATP6 TSPAN1 LGALS1 CD24 VIM SLC44A4 SLC2A1 GPRC5A

Column: ACEL-22-e13853-s004.pdf-14-TAGLN
Caption: data of eSMCCs versus mSMCCs identified 349 differentially upregulated genes (Figure 2a and Table **S3**)  Table S3  Click here for additional data file
Genes (20): PMEPA1 KRT19 FABP1 SDC4 BGN CKB TFF3 EFNA1 FN1 COL1A1 TIMP1 COL1A2 POSTN FXYD3 SPARC KRT8 ACTB CEACAM6 SCD IGFBP7
